Paper: PMC11847687
Source: Rummagene, which extracts columns of genes from supplementary tables. Genes are given as human symbols even where the study used another organism, and not in the table's order.

Column: Data_Sheet_1.docx-0-Gene
Genes (10): COL1A1, COL4A1, COL4A2, COL5A1, ELN, HAPLN1, HAS2, ITGA3, TGFB1, VCAN
